Paper: PMC7490375
Gene lists read by software from the paper's tables and supplementary files (Rummagene). Names were converted to human gene symbols, whatever the organism studied; row order is not kept.

Column: 41598_2020_72201_MOESM2_ESM.docx-2-Gene_expression
Caption: gene expressions and their estimated coefficients are provided in the Supplementary Materials 1 and **2**  Supplementary information 2
Genes (5): RHOH, CTSL, RND3, CCNB1, GLI2

Column: 41598_2020_72201_MOESM1_ESM.xlsx-LUAD_reg_coef-Unnamed_0
Caption: the identified gene expressions and their estimated coefficients are provided in the Supplementary Materials **1**  Supplementary information 1
Genes (35): CSTB, WNT3A, MMP11, CCNB1, IL11, NXF1, CDC6, BCL7A, MKI67, SH2D1A, BAG1, CTNNB1, NMT1, NRP2, WIF1, MUC1, RIOX2, WNT10B, WDHD1, TP53I3, UQCRC2, CDK2AP1, PIK3CG, GLI2, KRAS, TP53, TYROBP, FZD7, CTSL, CD68, ARAF, MFHAS1, BIRC5, OVOL2, ACSL6

Column: 41598_2020_72201_MOESM1_ESM.xlsx-LUSC_reg_coef-Unnamed_0
Caption: the identified gene expressions and their estimated coefficients are provided in the Supplementary Materials **1**  Supplementary information 1
Genes (28): TP53, CSTB, PIK3CG, GLI1, LAMB1, SH2D1A, MMP11, CTNNB1, BCL7A, CD68, RARG, NXF1, GLI2, RHOH, LRP3, BIRC5, WNT3A, CDK2AP1, MKI67, MUC1, NMT1, BCL2, BAG1, WNT2, ARAF, CTSL, FZD7, BMP7

Column: 41598_2020_Article_72201.nxml--Gene_expression
Caption: characteristics as well as their estimated coefficients are shown in Tables 4 (LUAD) and **5**  Analysis of LUSC data: identified gene expressions and clinical characteristics associated with overall survival and their estimated coefficientsIL11MUC1PIK3CGPRKCAWDHD1
Genes (5): MUC1, PRKCA, IL11, PIK3CG, WDHD1
